Paper: PMC8817536
Source: Rummagene, which extracts columns of genes from supplementary tables. Genes are given as human symbols even where the study used another organism, and not in the table's order.

Column: 10020_2022_Article_440.nxml--Unnamed_2
Caption: genes matches (using as reference the Human Gene Nomenclature Committee (HGNC) ion channel list (https://www.genenames.org/data/genegroup/#!/group/**1**)  L–R differential methylation of ion channels in in-vivo and in-silico studiesGene symbol*ASIC2CACNA1ACACNA2D2CATSPERDPKD1L1TRPM4ANO3ANO5CLCN1CLIC5GABBR2GABRA5GABRDGABRG1KCNH2KCNIP3KCNJ18KCNK9KCNN1VDAC2CACNA2D4CHRNA1CNGA1HCN1P2RX4PKD2RYR1SCN11ASCNN1ATRPM3CFTRCLCNKBKCNA1KCNA5KCNC3KCNH7KCNH8KCNJ9KCNMA1KCNS2
Genes (40): ANO3, ANO5, ASIC2, CACNA1A, CACNA2D2, CACNA2D4, CATSPERD, CFTR, CHRNA1, CLCN1, CLCNKB, CLIC5, CNGA1, GABBR2, GABRA5, GABRD, GABRG1, HCN1, KCNA1, KCNA5, KCNC3, KCNH2, KCNH7, KCNH8, KCNIP3, KCNJ18, KCNJ9, KCNK9, KCNMA1, KCNN1, KCNS2, P2RX4, PKD1L1, PKD2, RYR1, SCN11A, SCNN1A, TRPM3, TRPM4, VDAC2

Column: 10020_2022_440_MOESM1_ESM.xlsx-In-vivo_Ranked_DM-Hugo_Symbol
Caption: Agricultural Technology (INTA) in Buenos Aires, Argentina. For this, 3 matched left and right passage-**1**  Additional file 1: Table S1. Raw of 1288 differentialy methylated genes in Left and Right xenograft tumors
Genes (978): ABCF2, ABHD12B, ABL1, ABLIM1, ABRACL, ACACB, ACADL, ACCSL, ACOT1, ACOT2, ACTL6A, ACTN1, ACTN3, ACTN4, ADAM28, ADAMTS18, ADAMTS9, ADARB2, ADD2, ADGRB1, ADGRB3, ADGRE2, ADGRL1, ADRA1A, AEBP2, AFAP1L2, AFF3, AGBL4, AJAP1, AKAP1, AKIRIN1, ALCAM, ALK, ALKBH5, ALX4, AMIGO2, ANGEL2, ANGPT4, ANGPTL4, ANGPTL6, ANKRD46, ANO2, ANO3, ANO5, ANXA1, AP1M1, AP2A1, AP2M1, AP2S1, APOB, AQP10, AR, ARFGEF3, ARHGAP1, ARHGAP44, ARHGEF18, ARID1B, ARID2, ARID3A, ARID3C, ARMC5, ARRDC2, ASCL4, ASF1B, ASIC2, ASMT, ASPA, ATG4D, ATIC, ATN1, ATOH8, ATP11A, ATP1A3, ATP2A3, ATP6V1C2, ATP6V1H, AUTS2, B3GAT1, B4GALT5, BBX, BCAS1, BCL11A, BCL11B, BCL2L1, BDNF, BICDL1, BMP7, BPIFA2, BRD1, BRMS1, BSPH1, BSX, BTG1, BTN1A1, C10orf143, C16orf54, C17orf67, C19orf12, C19orf53, C19orf67, C2CD4B, C2orf81, C3orf70, C6orf89, C8orf76, CA10, CACNA1A, CACNA2D2, CADM2, CADM4, CADPS, CALN1, CAMK2N1, CAMLG, CAMTA1, CANX, CAPRIN1, CARHSP1, CARM1, CARNMT1, CASZ1, CATSPERD, CBLN4, CBX4, CCDC159, CCDC38, CCDC39, CCDC42, CD300A, CD40, CD55, CD6, CD82, CDH12, CDH13, CDH18, CDH22, CDH3, CDK12, CDK5RAP2, CDRT15L2, CECR2, CELF5, CEP15, CEP164, CEP170B, CEP295, CERS4, CFAP263, CFAP43, CFAP77, CGAS, CHD6, CHRM3, CHRM4, CHRNE, CHST8, CIB4, CIBAR2, CIC, CIMIP1, CIROZ, CLCF1, CLCN1, CLEC11A, CLIC5, CMAS, CMYA5, CNN1, CNOT6, CNTN3, CNTN5, CNTNAP2, CNTNAP5, COBL, COIL, COL14A1, COL16A1, COL20A1, COL22A1, COL4A4, COL5A3, COMMD4, COMP, COQ6, COTL1, COX20, COX4I1, CPLX1, CPLX2, CPT1A, CPXM1, CRB3, CREB3L3, CRKL, CRLF1, CRPPA, CRTC2, CSNK1A1, CSNK2A1, CTBP2, CTCFL, CTNNA2, CTNNA3, CTSF, CTTNBP2NL, CTU1, CUX2, CWH43, CYB5R3, CYP4B1, CYP4F22, CYP4F8, CYRIA, CYSLTR2, CYTH2, DAB1, DACH1, DACT2, DACT3, DAO, DBP, DCAF7, DCBLD2, DCDC1, DCDC2, DCDC2C, DCP2, DDB2, DDX20, DDX23, DDX24, DDX39A, DDX6, DECR1, DEFA5, DEGS2, DENND6A, DENR, DHDDS, DHPS, DHX32, DIP2A, DLGAP1, DLGAP4, DLK2, DMAC1, DMRT2, DNAH12, DNAH17, DNAH9, DNAI1, DNAI2, DNAJC12, DNAJC6, DNASE2, DNM1, DOCK6, DOK5, DPP6, DPPA5, DPRX, DRD1, DRD5, DRG2, DSCAM, DTNBP1, DUXA, E2F3, EBF3, ECT2, EEPD1, EFNA5, EFNB1, EIF2B4, EIF3G, EIF3I, EIF4EBP2, EIF5, ELAC2, EMC10, ENAH, ENPP7, EOGT, EPHA10, EPHA3, EPHA4, EPHA8, EPHB1, ERCC1, ESRRB, ETFA, ETV2, EVI5, FA2H, FADS3, FAM110A, FAM131C, FAM133B, FAM220A, FAM222A, FAM234A, FAM32A, FAM90A26, FANCA, FANK1, FAS, FAT3, FBN3, FBRSL1, FBXL8, FBXO21, FBXO33, FBXW4, FGD2, FGF22, FGF3, FGFR2, FH, FKBP2, FKBPL, FLOT2, FLRT2, FLT4, FLVCR2, FOXC2, FOXD2, FOXF2, FOXG1, FOXI1, FOXI2, FOXK1, FOXO6, FRMD1, FSCB, FST, FSTL4, FTL, FYCO1, GABBR1, GABBR2, GABRA5, GABRD, GABRG1, GABRG2, GALNTL5, GAS2, GAS7, GATA5, GBE1, GBP7, GCN1, GFRA2, GLRX, GLRX3, GLT1D1, GOLGA6L6, GOLGA8S, GPC1, GPIHBP1, GPR12, GPR26, GPRIN2, GPX1, GRAMD1A, GRHL1, GRHL2, GRIK4, GRIK5, GRK3, GRM7, GSC, GSTP1, H2BC13, H2BC17, HACE1, HADH, HAUS1, HDAC4, HDGFL1, HEBP2, HES1, HGH1, HJURP, HNRNPH1, HPSE2, HS3ST3B1, HS6ST1, HS6ST2, HS6ST3, HTR1A, HYI, ICE1, ID3, IDS, IER2, IER5L, IFNL1, IGFBP5, IL12RB1, IL27RA, ILF3, INHBC, INSR, INTS4, IQGAP1, IQSEC1, IRF3, IRX1, IRX4, IRX6, ITGB7, IVD, KBTBD8, KCNA7, KCNB1, KCNH2, KCNIP3, KCNJ18, KCNK9, KCNN1, KCTD15, KDM2A, KDM2B, KIF2B, KIF4B, KLF9, KLHL14, KLHL29, KLK14, KLK6, KLRG2, KMT2A, KMT2E, KPNA2, KPNA6, KRCC1, KSR2, LAIR2, LAPTM4A, LARGE1, LAT, LBHD2, LCN12, LDB2, LDLR, LDLRAD4, LEMD3, LENG9, LGALSL, LHFPL3, LHX2, LIFR, LILRA1, LPA, LRFN2, LRIF1, LRRC30, LRRC4C, LRRC75A, LRTM1, LSM14A, LTBP1, LTBP4, LY6H, LYL1, MACF1, MADCAM1, MANF, MAP1S, MAP2K4, MAPK8IP3, MAPKAPK3, MAST1, MATCAP1, MATN1, MAX, MDGA2, MDK, MED18, MED26, MED28, MEGF10, MEIOSIN, METRNL, MITD1, MKRN2, MLC1, MLH3, MLLT6, MMRN2, MOCS3, MOGAT3, MPPED2, MRFAP1L1, MROH7, MRPL49, MRPS18A, MSI1, MSX1, MTRR, MUC16, MYB, MYCN, MYH14, MYL3, MYO1C, MYOF, MYT1, MYT1L, MZF1, NAA30, NAGS, NCAN, NCAPG2, NCF4, NCR1, NDE1, NDUFAF6, NECAB2, NECTIN1, NEDD1, NEK4, NELL1, NEXMIF, NFIA, NFIX, NFXL1, NGEF, NKX1-1, NLGN1, NLRP2, NLRP7, NOCT, NOL4L, NOS1, NOTCH3, NOTO, NOVA1, NOX4, NPAS3, NPEPL1, NPRL3, NPVF, NRG3, NRXN1, NRXN3, NSMCE3, NTF3, NTM, NTN1, NTN4, NTSR2, NUMA1, NUP155, NUP210, NUP42, NUP62, NUTM2A, NWD1, NXNL1, NXPE4, ODAD1, ODF2, OGFR, OLFML2A, OPA1, OPCML, OR10H1, OR10H5, OR11H1, OR13A1, OR1G1, OR2AT4, OR4C12, OR4K3, OR5A2, OR7A10, OR7G2, OR8K5, OR9I1, ORMDL3, PABPC1, PADI4, PAFAH2, PAH, PAK2, PAPOLA, PARP10, PARVB, PAX2, PAX7, PBX1, PBX2, PCDH11X, PCDHGC3, PCNX1, PCNX2, PCSK2, PCSK7, PDE4A, PDE4C, PDS5A, PEBP1, PERM1, PFKFB2, PFKFB3, PFKP, PGBD5, PGPEP1, PHACTR3, PHLDA1, PIEZO2, PIGV, PIK3R3, PIWIL3, PKD1L1, PLAA, PLAC9, PLD4, PLG, PLIN5, PLK1, PLTP, PNMA8A, PNMA8B, PNOC, PNPLA1, PNPLA6, POLR2A, POLR3A, POM121L12, PPFIA3, PPL, PPP1R18, PPP2R2D, PPP2R5D, PPP2R5E, PRCD, PRDM9, PREX2, PRKAB1, PRKD1, PRMT1, PROX1, PRR20D, PRR32, PRRC2B, PRRG2, PSAP, PSMB7, PSME3IP1, PTBP1, PTCHD1, PTDSS2, PTGES3, PTGIS, PTPRD, PTPRN2, PTPRT, PUM3, PXDNL, PYGL, QKI, RAB27A, RAB31, RABAC1, RAC1, RAI14, RASAL2, RASGEF1B, RASSF2, RBBP6, RBFOX1, RBFOX3, RBL2, RBM14, REG3G, REN, RERE, RETREG1, RFX2, RFX4, RGMA, RGPD8, RGS17, RHEB, RIMS4, RING1, RIPOR3, RIT2, RMDN2, RNASEH2C, RNF121, RNF122, RNF157, RNF212, RNF212B, RNF8, RPH3A, RPL38, RPL8, RPP25, RPS10, RPS21, RPS23, RPS28, RPS29, RRAGC, RRP36, RRP7A, RUNX1T1, RYR3, S1PR1, SAC3D1, SACK1A, SALL4, SC5D, SCN1B, SCT, SCUBE3, SDHAF1, SEC14L3, SEC23A, SEL1L3, SELENOP, SELENOV, SERPING1, SERTAD1, SFMBT1, SFTPA1, SFTPA2, SH2D4B, SH3YL1, SHISA5, SHISA9, SHOX, SHOX2, SHQ1, SHTN1, SIGIRR, SIK3, SIN3B, SIRPA, SIRT4, SIX1, SIX4, SLC15A4, SLC17A6, SLC1A3, SLC22A12, SLC22A17, SLC22A8, SLC25A30, SLC25A6, SLC29A1, SLC29A2, SLC30A7, SLC34A2, SLC35F4, SLC35G4, SLC36A4, SLC38A8, SLC47A1, SLC5A5, SLC6A13, SLC8A2, SLC8A3, SLC9A3, SLFN12L, SMAD4, SMARCA1, SMARCA2, SMARCC1, SMARCE1, SMIM21, SMIM26, SMOC2, SMYD1, SNRPB, SNRPN, SNTB1, SOCS2, SOCS4, SORCS1, SORCS2, SORL1, SOST, SOX17, SPANXB1, SPATA31C2, SPHK1, SPIN1, SPTLC1, SPZ1, SRC, SRPRA, SRRM2, SRRM3, SRRM4, SRSF6, SSBP4, SSU72, ST18, ST8SIA5, STK32B, STMN3, STON2, STX10, STX6, STX7, STXBP6, SUDS3, SULF2, SULT2A1, SUSD2, SYN2, SYT12, SYT4, SYT5, TAF1D, TAF2, TAF4, TAFA1, TASOR2, TBC1D1, TBX3, TBXAS1, TCERG1L, TCF23, TCF7L2, TCOF1, TCTN1, TENM4, TF, TFAP2A, TFAP2B, TFAP2C, TGIF2-RAB5IF, TGM2, TIMM22, TJP2, TK2, TLCD2, TMC7, TMED10, TMEM114, TMEM120B, TMEM132B, TMEM132D, TMEM150B, TMEM163, TMEM168, TMEM200C, TMEM220, TMEM233, TMEM242, TMEM72, TMEM74, TMPRSS2, TMPRSS4, TMPRSS9, TNNC2, TNNT2, TOMM6, TOR2A, TPD52L2, TPM1, TPM3, TPM4, TPO, TPTE, TRABD2A, TRIM47, TRPC7, TRPM4, TRPM8, TSGA13, TSHZ2, TSN, TTC33, TTYH1, TTYH3, TUNAR, TUT7, TXK, TXN2, UBAP1, UBE2J1, UBE2V1, UBL3, UBP1, UBXN7, UCHL3, UNC5D, UNKL, UQCRB, USP15, USP31, UXS1, VANGL2, VAV2, VDAC2, VPS37D, VRTN, VWCE, WBP1, WDR36, WDR53, WFDC1, WIPI1, WNT3, WSB2, WSCD2, WTIP, WWOX, XKR8, XPNPEP1, XRCC2, YJU2B, YWHAE, ZBTB16, ZBTB22, ZBTB46, ZBTB8B, ZCCHC4, ZDHHC4, ZFAND3, ZFAT, ZFHX3, ZFP3, ZFTA, ZFYVE28, ZNF112, ZNF133, ZNF138, ZNF141, ZNF19, ZNF208, ZNF28, ZNF34, ZNF347, ZNF354C, ZNF407, ZNF423, ZNF430, ZNF439, ZNF442, ZNF444, ZNF467, ZNF536, ZNF552, ZNF556, ZNF564, ZNF579, ZNF583, ZNF584, ZNF627, ZNF664, ZNF675, ZNF691, ZNF699, ZNF7, ZNF706, ZNF708, ZNF716, ZNF726, ZNF730, ZNF76, ZNF763, ZNF880, ZNF92, ZNF98, ZNG1E, ZP2, ZSCAN12, ZSCAN18, ZSWIM4
